Gene lists read by software from the paper's tables and supplementary files (Rummagene). Names were converted to human gene symbols, whatever the organism studied; row order is not kept.

Genes (10): CES4A, CXCR1, CXCR2, DPP4, LCN2, LRRC1, OSM, SLC25A48, TM4SF4, TNFRSF10C
Column: fendo-14-1292723.nxml-Table_2-Gene_ID; fendo-14-1292723.nxml-Table_2-Gene_symbol

Genes (53): ADAMTS8, ADRA2A, AGR2, AKR1B10, ANK3, ARSL, BIRC3, CALB2, CD79A, CPA4, CRYBG2, CTNNA2, CYP2C9, CYS1, DLG2, DUOXA1, GALNT14, HLA-DOB, HPCAL4, HPGD, INHBA, JCHAIN, KCNJ2, KCNK13, LRRC15, MAL, MARCO, MMP1, MMP3, MS4A1, NALF2, NEBL, NKPD1, OPRK1, PCSK6, PEBP4, PHF24, PLA2G4F, PLK5, POU5F1B, RGS20, RNF183, SLC24A4, SLC7A1, SLC7A4, SLPI, SMIM24, SOX7, TLDC2, UNC5A, WNT7B, XDH, ZNF589
Column: fendo-14-1292723.nxml-Table_3-Gene_ID

Genes (53): ADAMTS8, ADRA2A, AGR2, AKR1B10, ANK3, ARSL, BIRC3, CALB2, CD79A, CPA4, CRYBG2, CTNNA2, CYP2C9, CYS1, DLG2, DUOXA1, GALNT14, HLA-DOB, HPCAL4, HPGD, INHBA, JCHAIN, KCNJ2, KCNK13, LRRC15, MAL, MARCO, MMP1, MMP12, MMP3, MS4A1, NALF2, NEBL, NKPD1, OPRK1, PCSK6, PEBP4, PLA2G4F, PLK5, POU5F1B, RGS20, RNF183, SLC24A4, SLC7A1, SLC7A4, SLPI, SMIM24, SOX7, TLDC2, UNC5A, WNT7B, XDH, ZNF589
Column: fendo-14-1292723.nxml-Table_3-Gene_symbol

Genes (30): ANK3, ANXA4, C4BPA, CD55, CES4A, CXCL14, CXCL8, CXCR1, CXCR2, DKK1, DPP4, GADD45A, GPX3, ID4, IL15, LCN2, LIF, LRRC1, MAOA, MMP7, MUC1, OSM, PAEP, S100P, SERPING1, SLC15A2, SLC25A48, SPP1, TM4SF4, TNFRSF10C
Column: fendo-14-1292723.nxml-Table_4-Gene_ID; fendo-14-1292723.nxml-Table_4-Gene_symbol

Genes (553): A2ML1, ABCA12, ABCA13, ABCC3, ABLIM3, ACKR1, ACTA2, ACTG2, ADAMTS8, ADARB2, ADGRE2, ADGRF1, ADH1B, ADORA1, AHNAK2, ALDH3B2, ALOX12, ALOX15B, ALPK2, ALPL, AMBP, AMN, AMZ1, ANAPC4, ANG, ANK3, ANKRD22, ANKRD35, AOC1, AOX1, APBB1IP, APOL3, AQP9, ARID5B, ARSL, ART3, ASRGL1, ASS1, ATF3, ATOH8, ATP12A, ATP6V0E2, B4GALNT2, B4GALNT3, BATF, BCAN, BCKDHB, BCL2A1, BCL2L10, BHLHA15, BMP6, BTNL9, C12orf75, C1orf116, C2CD4A, C2orf72, C3, C4A, C4B, C4BPA, C8B, CA3, CALB2, CALHM6, CAMK2B, CAPN13, CAPN6, CARD14, CATSPERB, CBLN2, CBLN4, CBR3, CCDC183, CCL13, CCL8, CD163, CD177, CD1D, CD300E, CD300LF, CD55, CDA, CDH3, CDKN2B, CEMIP, CES3, CES4A, CFB, CFC1, CFC1B, CHI3L1, CHI3L2, CHST11, CHST4, CITED4, CLDN1, CLDN10, CLDN22, CLEC5A, CLEC7A, CLU, CMYA5, CNR1, COL22A1, COL25A1, COL8A1, COLEC12, COMP, CRACR2B, CREB3L1, CSF2RA, CSF3R, CSRP2, CST1, CST4, CSTA, CTNNA2, CTSW, CXCL1, CXCL14, CXCL2, CXCL5, CXCL8, CXCL9, CXCR4, CYB5A, CYP24A1, CYP26A1, CYP2C9, CYP3A5, CYP4F3, CYS1, DCAF12L2, DCST2, DCT, DEPP1, DHRS3, DIO3, DIPK1C, DLG2, DNAJC6, DNER, DPP4, DUOX1, DUOXA1, DUSP2, ECM1, EDN1, EDN3, EDNRB, ELF3, ELOVL7, ELP3, ENTPD2, ENTPD3, ENTPD8, EPHA7, EPHB3, EPS8L3, ERBB4, ERVMER34-1, EYA1, FAM124B, FAM13C, FCGR2B, FCGR3B, FCN1, FGB, FGF7, FGL1, FILIP1, FNDC5, FOS, FOSL1, FOXB1, FPR1, FREM2, FRRS1L, FXYD4, FZD5, G0S2, GABRA2, GALNT15, GALNT9, GAST, GATA6, GBP5, GCNT4, GFOD1, GFRA1, GGTA1, GLIPR1, GLT1D1, GMPR, GNG11, GNG4, GNMT, GOLT1A, GP2, GPRC5A, GPRC5C, GPX2, GPX3, GRAMD1C, GREM2, GRIA3, GSG1L, GZMA, GZMB, HABP2, HAS2, HAS3, HAVCR1, HCAR2, HCAR3, HERPUD1, HGD, HK3, HLA-DOB, HP, HPCAL4, HPGD, HSD11B1, HSD11B2, HTR2A, IDH1, IER3, IGF2BP3, IGSF11, IGSF9, IL1A, IL1B, IL1R2, IL1RN, IL33R, IL4I1, IL4R, IL6R, IL7R, INAVA, INHBA, INHBB, INSYN1, IRX3, IRX5, ITGA3, ITGB3, IYD, JPH2, JUNB, KAZALD1, KCNAB1, KCND3, KCNG1, KCNIP1, KCNJ16, KCNK13, KCNK2, KCNK3, KCNK5, KCNMB1, KCNMB2, KIAA0040, KIF12, KIF21B, KLK1, KREMEN2, KRT6A, KRT7, L1CAM, L3MBTL4, LAMB3, LAMC2, LAMP3, LBP, LCN12, LCN2, LGI2, LHFPL7, LIF, LILRA6, LILRB2, LINGO4, LIPH, LMOD1, LOC124900467, LPAR3, LRP1B, LRP2, LRP4, LRRC1, LRRC17, LRRC26, LURAP1L, LYPD3, LYZ, MAP2K6, MARCO, MCOLN2, MCOLN3, MET, MFAP5, MGAM, MGST1, MMP1, MMP10, MMP26, MMP3, MMP7, MMP9, MOCOS, MPPED2, MTARC1, MTMR7, MUC16, MYL9, NAAA, NABP1, NALF2, NAMPT, NAV3, NCAM2, NCF2, NCOA7, NCR3LG1, NDRG2, NEBL, NELL2, NID2, NKAIN1, NKD2, NKPD1, NMNAT2, NNMT, NOS1, NPAS3, NPFFR1, NPR1, NR4A2, NR4A3, NRCAM, NRG2, NRK, NTRK3, NUPR1, OCA2, ODAM, OLR1, OPRK1, OPRPN, ORM1, OSCAR, OSGIN1, P4HA3, PADI1, PAEP, PAK5, PAPSS2, PAQR5, PAX2, PCDH17, PCP2, PCSK6, PDE6A, PEBP4, PHACTR3, PHF21B, PIGR, PIK3C2G, PILRA, PIM1, PIWIL2, PKHD1L1, PKP1, PLA2G4E, PLA2G4F, PLCH1, PLD6, PLPPR5, PNMT, POU5F1B, PPARGC1A, PPFIA2, PPP1R1B, PRF1, PRIMA1, PRKX, PRL, PROM1, PROS1, PRR15, PRR15L, PTGS1, PTH2R, PTPRN, PTPRR, RAD54B, RANBP17, RARRES1, RBBP8NL, RBP4, RCOR2, RDH10, RDH12, RGS16, RGS7, RGS7BP, RHBDL3, ROS1, S100A2, S100A8, S100A9, S100P, SAPCD2, SCEL, SCGB2A1, SCGB2A2, SDK2, SECTM1, SEMA3G, SERPINA4, SERPINA5, SERPINB7, SERPINB9, SERPINE1, SERPING1, SEZ6L, SFN, SFRP4, SFTPA2, SGCD, SH3RF2, SHH, SHISA8, SHISAL1, SHMT1, SIDT1, SIGLEC7, SIGLEC9, SIRPB1, SLAIN1, SLAMF8, SLC11A1, SLC15A1, SLC15A2, SLC15A4, SLC16A7, SLC1A1, SLC24A4, SLC25A18, SLC25A48, SLC26A2, SLC26A3, SLC26A7, SLC2A5, SLC37A2, SLC43A1, SLC46A2, SLC5A1, SLC6A20, SLC7A11, SLC7A4, SLC9A2, SLCO4A1, SLITRK5, SLITRK6, SLPI, SMAD9, SMIM24, SMIM31, SNX10, SOCS3, SORBS1, SORBS2, SORCS1, SORD, SOX15, SOX17, SPAG11A, SPAG11B, SPDEF, SPP1, SRRM4, STAC2, STC1, STEAP4, STMN2, STX11, STXBP6, SULT1E1, SULT2B1, SUSD4, SYBU, SYNE2, SYT13, SYT2, TAGLN, TCEA3, TCN1, TESMIN, TEX101, TFCP2L1, TFF3, TGFB2, TGM2, THBD, THBS2, THEM4, THEMIS2, THRB, TIMP3, TINAGL1, TLR1, TM4SF4, TMC5, TMED6, TMEM140, TMEM144, TMEM252, TMEM45B, TMEM63C, TMEM92, TNFAIP6, TNFRSF11B, TNFRSF12A, TNFRSF8, TNFSF10, TNS4, TOX3, TPD52L1, TREM1, TRH, TRNP1, TRPM6, TRPM8, TSPAN1, TSPAN15, TSPAN8, TTC39A, TUBA3D, TUBA4A, TXNDC16, TYMP, UNC5B, VCAM1, VEPH1, VGLL1, VTN, VWC2, WNT5B, XG, ZNF589, ZPLD1
Column: Table_1.xls-Sheet1-Unnamed_2

Genes (557): A2ML1, ABCA12, ABCA13, ABCC3, ABLIM3, ACKR1, ACTA2, ACTG2, ADAMTS8, ADARB2, ADGRE2, ADGRF1, ADH1B, ADORA1, AHNAK2, ALDH3B2, ALOX12, ALOX15B, ALPK2, ALPL, AMBP, AMN, AMZ1, ANAPC4, ANG, ANK3, ANKRD22, ANKRD35, AOC1, AOX1, APBB1IP, APOL3, AQP9, ARID5B, ARSL, ART3, ASRGL1, ASS1, ATF3, ATOH8, ATP12A, ATP6V0E2, B4GALNT2, B4GALNT3, BATF, BCAN, BCKDHB, BCL2A1, BCL2L10, BHLHA15, BMP6, BTNL9, C12orf75, C1orf116, C2CD4A, C2orf72, C3, C4A, C4B, C4BPA, C8B, CA3, CALB2, CALHM6, CAMK2B, CAPN13, CAPN6, CARD14, CATSPERB, CBLN2, CBLN4, CBR3, CCDC183, CCL13, CCL3L1, CCL8, CD163, CD177, CD1D, CD300E, CD300LF, CD55, CDA, CDH3, CDKN2B, CEMIP, CES3, CES4A, CFB, CFC1, CFC1B, CHI3L1, CHI3L2, CHST11, CHST4, CITED4, CLDN1, CLDN10, CLDN22, CLEC5A, CLEC7A, CLU, CMYA5, CNR1, COL22A1, COL25A1, COL8A1, COLEC12, COMP, CRACR2B, CREB3L1, CSF2RA, CSF3R, CSRP2, CST1, CST4, CSTA, CTNNA2, CTSW, CXCL1, CXCL14, CXCL2, CXCL5, CXCL8, CXCL9, CXCR4, CYB5A, CYP24A1, CYP26A1, CYP2C9, CYP3A5, CYP4F3, CYS1, DCAF12L2, DCST2, DCT, DEPP1, DHRS3, DIO3, DIPK1C, DLG2, DNAJC6, DNER, DPP4, DUOX1, DUOXA1, DUSP2, ECM1, EDN1, EDN3, EDNRB, ELF3, ELOVL7, ELP3, ENTPD2, ENTPD3, ENTPD8, EPHA7, EPHB3, EPS8L3, ERBB4, ERVMER34-1, EYA1, FAM124B, FAM13C, FCGR2B, FCGR3B, FCN1, FGB, FGF7, FGL1, FILIP1, FNDC5, FOS, FOSL1, FOXB1, FPR1, FREM2, FRRS1L, FXYD4, FZD5, G0S2, GABRA2, GALNT15, GALNT9, GAST, GATA6, GBP5, GCNT4, GFOD1, GFRA1, GGTA1, GLIPR1, GLT1D1, GMPR, GNG11, GNG4, GNMT, GOLT1A, GP2, GPRC5A, GPRC5C, GPX2, GPX3, GRAMD1C, GREM2, GRIA3, GSG1L, GZMA, GZMB, HABP2, HAS2, HAS3, HAVCR1, HCAR2, HCAR3, HERPUD1, HGD, HK3, HLA-DOB, HP, HPCAL4, HPGD, HSD11B1, HSD11B2, HTR2A, IDH1, IER3, IGF2BP3, IGSF11, IGSF9, IL1A, IL1B, IL1R2, IL1RN, IL33R, IL4I1, IL4R, IL6R, IL7R, INAVA, INHBA, INHBB, INSYN1, IRX3, IRX5, ITGA3, ITGB3, IYD, JPH2, JUNB, KAZALD1, KCNAB1, KCND3, KCNG1, KCNIP1, KCNJ16, KCNK13, KCNK2, KCNK3, KCNK5, KCNMB1, KCNMB2, KIAA0040, KIF12, KIF21B, KLK1, KREMEN2, KRT6A, KRT7, L1CAM, L3MBTL4, LAMB3, LAMC2, LAMP3, LBP, LCN12, LCN2, LGI2, LHFPL7, LIF, LILRA6, LILRB2, LINGO4, LIPH, LMOD1, LOC102724197, LPAR3, LRP1B, LRP2, LRP4, LRRC1, LRRC17, LRRC26, LURAP1L, LYPD3, LYZ, MAP2K6, MARCO, MCOLN2, MCOLN3, MET, MFAP5, MGAM, MGST1, MMP1, MMP10, MMP12, MMP26, MMP3, MMP7, MMP9, MOCOS, MPPED2, MRC1, MTARC1, MTMR7, MUC16, MYL9, NAAA, NABP1, NALF2, NAMPT, NAV3, NCAM2, NCF2, NCOA7, NCR3LG1, NDRG2, NEBL, NELL2, NID2, NKAIN1, NKD2, NKPD1, NMNAT2, NNMT, NOS1, NPAS3, NPFFR1, NPR1, NR4A2, NR4A3, NRCAM, NRG2, NRK, NTRK3, NUPR1, OCA2, ODAM, OLR1, OPRK1, OPRPN, ORM1, OSCAR, OSGIN1, P4HA3, PADI1, PAEP, PAK5, PAPSS2, PAQR5, PAX2, PCDH17, PCP2, PCSK6, PDE10A, PDE6A, PEBP4, PHACTR3, PHF21B, PIGR, PIK3C2G, PILRA, PIM1, PIWIL2, PKHD1L1, PKP1, PLA2G4E, PLA2G4F, PLCH1, PLD6, PLPPR5, PNMT, POU5F1B, PPARGC1A, PPFIA2, PPP1R1B, PRF1, PRIMA1, PRKX, PRL, PROM1, PROS1, PRR15, PRR15L, PTGS1, PTH2R, PTPRN, PTPRR, RAD54B, RANBP17, RARRES1, RBBP8NL, RBP4, RCOR2, RDH10, RDH12, RGS16, RGS7, RGS7BP, RHBDL3, ROS1, S100A2, S100A8, S100A9, S100P, SAPCD2, SCEL, SCGB2A1, SCGB2A2, SDK2, SECTM1, SEMA3G, SERPINA4, SERPINA5, SERPINB7, SERPINB9, SERPINE1, SERPING1, SEZ6L, SFN, SFRP4, SFTPA2, SGCD, SH3RF2, SHH, SHISA8, SHISAL1, SHMT1, SIDT1, SIGLEC7, SIGLEC9, SIRPB1, SLAIN1, SLAMF8, SLC11A1, SLC15A1, SLC15A2, SLC15A4, SLC16A7, SLC1A1, SLC24A4, SLC25A18, SLC25A48, SLC26A2, SLC26A3, SLC26A7, SLC2A5, SLC37A2, SLC43A1, SLC46A2, SLC5A1, SLC6A20, SLC7A11, SLC7A4, SLC9A2, SLCO4A1, SLITRK5, SLITRK6, SLPI, SMAD9, SMIM24, SNX10, SOCS3, SOD2, SORBS1, SORBS2, SORCS1, SORD, SOX15, SOX17, SPAG11A, SPAG11B, SPDEF, SPP1, SRRM4, STAC2, STC1, STEAP4, STMN2, STX11, STXBP6, SULT1E1, SULT2B1, SUSD4, SYBU, SYNE2, SYT13, SYT2, TAGLN, TCEA3, TCN1, TESMIN, TEX101, TFCP2L1, TFF3, TGFB2, TGM2, THBD, THBS2, THEM4, THEMIS2, THRB, TIMP3, TINAGL1, TLR1, TM4SF4, TMC5, TMED6, TMEM140, TMEM144, TMEM252, TMEM45B, TMEM63C, TMEM92, TNFAIP6, TNFRSF11B, TNFRSF12A, TNFRSF8, TNFSF10, TNS4, TOX3, TPD52L1, TREM1, TRH, TRNP1, TRPM6, TRPM8, TSPAN1, TSPAN15, TSPAN8, TTC39A, TUBA3D, TUBA4A, TXNDC16, TYMP, UNC5B, VCAM1, VEPH1, VGLL1, VTN, VWC2, WNT5B, XG, ZNF589, ZPLD1
Column: Table_1.xls-Sheet1-Unnamed_3

Genes (2149): A2ML1, ABCA10, ABCA12, ABCA13, ABCA5, ABCA6, ABCA9, ABCB9, ABCC11, ABCC3, ABCG1, ABI3, ABLIM2, ABLIM3, ABO, ACADL, ACAT2, ACE2, ACKR1, ACP3, ACP5, ACP6, ACSL4, ACSL5, ACSM1, ACSM3, ACTG2, ACVR1C, ADAM12, ADAM19, ADAM8, ADAMDEC1, ADAMTS14, ADAMTS15, ADAMTS2, ADAMTS3, ADAMTS4, ADAMTS8, ADAP2, ADARB2, ADCY5, ADGRE1, ADGRE2, ADGRE3, ADGRE5, ADGRF1, ADGRF4, ADGRG3, ADGRG5, ADGRL2, ADGRL3, ADH1B, ADM, ADORA1, ADORA2B, ADPRH, ADRB2, ADSS1, AEN, AFF2, AGMAT, AGR2, AHCYL2, AIF1, AIM2, AIMP1, AIRE, AJAP1, AK4, AK7, AKAP19, AKAP6, AKR1C2, ALDH1L1, ALDH3B1, ALDH3B2, ALDH6A1, ALOX15B, ALOX5, ALOX5AP, ALPK2, ALPL, ALPP, AMH, AMN, AMPD3, AMT, AMZ1, ANAPC4, ANG, ANGPT1, ANGPTL4, ANGPTL6, ANK3, ANKFN1, ANKH, ANKRD22, ANKRD35, ANKRD55, ANO1, ANO10, ANO2, ANPEP, ANXA13, ANXA3, ANXA6, ANXA9, AOAH, AOC1, AOC3, AOX1, AP1S3, APBB1IP, APLN, APOA1, APOBEC3A, APOBR, APOC1, APOD, APOE, APOL3, APOL4, APOL6, AQP3, AQP9, AREG, ARHGAP22, ARHGAP24, ARHGAP25, ARHGAP30, ARHGAP31, ARHGAP45, ARHGAP9, ARHGDIB, ARID5B, ARL11, ARMC12, ARRB2, ARSB, ARSF, ARSG, ARSI, ARSL, ART3, ARTN, ASGR1, ASGR2, ASIC1, ASPHD2, ASPNAT, ASRGL1, ASS1, ATF3, ATF5, ATF7IP2, ATG16L1, ATG9B, ATP12A, ATP13A4, ATP1A2, ATP1B1, ATP2A1, ATP2A3, ATP2B2, ATP2B3, ATP6V0A4, ATP6V0E2, ATP6V1B2, ATP6V1C2, ATP6V1G1, ATP6V1G2, ATP6V1H, ATP8A1, ATP8B4, ATRNL1, B2M, B3GAT1, B3GNT8, B4GALNT4, B4GALT4, B4GALT6, BAG5, BAIAP2, BANK1, BARD1, BARX2, BATF, BATF2, BATF3, BBOF1, BCAN, BCKDHB, BCL11B, BCL2A1, BCL2L10, BCL2L14, BDH1, BDKRB1, BEND6, BID, BIN2, BIRC3, BMAL2, BMP6, BMP7, BMPER, BMPR1B, BNC2, BNIPL, BPIFA2, BPIFB1, BRINP1, BST2, BTAF1, BTK, BTNL8, BTNL9, C11orf96, C16orf54, C19orf38, C1QA, C1QB, C1QC, C1QL3, C1QTNF1, C1QTNF6, C1QTNF8, C1orf116, C1orf162, C2, C2CD4A, C2CD4B, C2CD4D, C2orf15, C2orf72, C3, C3AR1, C3orf80, C4BPA, C4BPB, C4orf54, C5AR1, C5AR2, C5orf46, C6orf15, C7orf57, C8B, CA3, CA4, CABYR, CACNA1D, CACNA2D3, CALB2, CALCR, CALHM6, CAMK1G, CAMK2B, CAMP, CAPG, CAPN13, CAPN6, CAPS, CARD16, CASP1, CASP5, CASS4, CATSPER1, CATSPERB, CBLC, CBLN4, CBR3, CCDC110, CCDC146, CCDC148, CCDC180, CCDC183, CCDC198, CCDC3, CCDC68, CCDC71L, CCDC80, CCDC85C, CCIN, CCL13, CCL17, CCL19, CCL2, CCL20, CCL21, CCL22, CCL24, CCL7, CCL8, CCN1, CCN3, CCN4, CCN5, CCR1, CCR2, CCR3, CCR4, CCR5, CCR7, CCRL2, CD109, CD14, CD163, CD177, CD180, CD1A, CD1C, CD1D, CD1E, CD2, CD209, CD22, CD226, CD244, CD274, CD28, CD300A, CD300C, CD300E, CD300LB, CD300LF, CD33, CD37, CD38, CD3D, CD3G, CD4, CD40, CD40LG, CD48, CD5, CD53, CD59, CD6, CD69, CD72, CD74, CD79A, CD80, CD82, CD83, CD84, CD86, CD8B, CDA, CDC14A, CDC14B, CDC25A, CDH13, CDH16, CDH3, CDKN3, CDON, CDS1, CDYL2, CEACAM3, CEACAM4, CEACAM5, CEACAM6, CEACAM7, CEBPA, CEBPB, CEL, CEMIP, CEMP1, CEND1, CEP70, CERKL, CES1, CES3, CES4A, CFAP44, CFAP99, CFB, CFC1, CFC1B, CFH, CFP, CGA, CH25H, CHI3L1, CHI3L2, CHIA, CHIT1, CHRNA6, CHST11, CHST13, CHST15, CHST2, CHST4, CIITA, CIMAP1B, CITED4, CKAP2L, CKB, CKMT2, CLC, CLCA4, CLCN5, CLDN10, CLDN22, CLDN24, CLEC10A, CLEC12A, CLEC4A, CLEC4D, CLEC4E, CLEC5A, CLEC6A, CLEC7A, CLIC3, CLIC6, CLMP, CLNK, CLSPN, CLU, CMKLR1, CMPK2, CMTM2, CMYA5, CNGA1, CNKSR3, CNN1, CNR1, CNST, CNTN3, CNTN5, CNTNAP3B, COA8, COBL, COL13A1, COL16A1, COL1A2, COL22A1, COL23A1, COL24A1, COL25A1, COL5A1, COL6A3, COL6A6, COL8A1, COL8A2, COL9A2, COLEC11, COLEC12, COMP, CORIN, CORO1A, COTL1, COXFA4L3, CP, CPA3, CPB2, CPNE7, CPT1A, CPVL, CPXM2, CR1, CRACR2B, CRCT1, CREB3L1, CRIP1, CRISP2, CRISP3, CRISPLD1, CRLF1, CRNN, CROCC2, CRP, CRYBB1, CRYBG2, CRYGN, CSF1, CSF1R, CSF2RA, CSF2RB, CSF3, CSF3R, CSRP2, CST1, CST11, CST4, CST6, CSTA, CTAG2, CTH, CTHRC1, CTNNA2, CTSB, CTSC, CTSD, CTSE, CTSK, CTSL, CTSS, CTSV, CTSZ, CWH43, CX3CL1, CX3CR1, CXCL1, CXCL10, CXCL11, CXCL12, CXCL14, CXCL16, CXCL2, CXCL3, CXCL5, CXCL6, CXCL8, CXCL9, CXCR1, CXCR2, CXCR4, CXCR6, CYB5A, CYB5R2, CYBA, CYBB, CYP11A1, CYP24A1, CYP26A1, CYP27A1, CYP27B1, CYP2C18, CYP2C9, CYP2J2, CYP2S1, CYP3A5, CYS1, CYSLTR1, CYSLTR2, CYTH4, CYTIP, DAB1, DAPP1, DBP, DCAF12L2, DCDC2B, DCN, DCPS, DCST2, DCSTAMP, DCT, DDIT4, DDX60L, DEF6, DEFB1, DEFB104A, DEFB104B, DEFB4A, DEGS2, DENND1C, DENND2C, DEPDC7, DEPP1, DES, DGAT2, DGKB, DGKD, DGKG, DGKI, DHRS3, DHRS7, DHRS9, DIO3, DIPK1A, DIPK1C, DKK2, DLEU7, DLG2, DLX5, DLX6, DMBT1, DMD, DMRTA1, DMXL2, DNAH17, DNAH3, DNAI7, DNAJC5B, DNAJC6, DNER, DOCK10, DOCK11, DOCK2, DOCK4, DOCK8, DOK2, DOK3, DOK5, DPEP2, DPP4, DPY19L2, DPYD, DRAM1, DRD4, DRP2, DSE, DUOX1, DUOX2, DUOXA1, DUOXA2, DUSP23, DUSP5, DYNC1I1, EBI3, ECHDC2, ECHS1, ECI2, ECM1, EDN1, EDN2, EDN3, EDNRB, EEF1A2, EFCAB12, EFEMP1, EGFL8, EGR1, EGR2, EGR3, EHD1, EHD3, EHF, ELF3, ELFN2, ELL2, ELMO1, ELOVL3, ELP3, EMB, EMILIN3, EML5, EMP3, ENG, ENO2, ENPP3, ENTPD2, ENTPD3, ENTPD8, EPB41L4B, EPHA3, EPHA7, EPHB2, EPHB3, EPN3, EPS8L3, EPSTI1, EPYC, ERBB4, EREG, ERLN, ERN1, ERVMER34-1, ESCO2, ESPN, ESR2, ETFRF1, ETV1, ETV7, EVA1A, EVI2A, EVI2B, EYA1, F13A1, F2, F2R, F2RL3, FABP3, FABP4, FADS2, FAM107A, FAM110C, FAM111B, FAM124B, FAM135B, FAM13A, FAM13C, FAM169A, FAM177A1, FAM177B, FAM180A, FAM20C, FAM217A, FAM221A, FAM78A, FAT2, FBLN2, FBLN5, FBP1, FBXO16, FBXO32, FCAR, FCER1G, FCER2, FCGR1A, FCGR2A, FCGR2B, FCGR3A, FCGR3B, FCHO1, FCMR, FCN1, FCN3, FCRLB, FERMT3, FETUB, FFAR2, FFAR3, FGA, FGB, FGD2, FGD3, FGF12, FGF13, FGF7, FGFBP1, FGL2, FGR, FHAD1, FHIP1A, FHL2, FHOD3, FIBCD1, FILIP1L, FKBP5, FLRT3, FLT1, FMN1, FMN2, FMNL1, FMO2, FMO5, FNDC1, FNDC5, FOLR1, FOLR3, FOS, FOSB, FOSL1, FOXC1, FOXM1, FPR1, FPR2, FPR3, FRAS1, FRAT2, FREM2, FRK, FRZB, FSBP, FSD1L, FTCD, FTL, FUT3, FUT6, FXYD4, FXYD5, FYB1, FYB2, FZD9, G0S2, GAB3, GABRA2, GABRA3, GAD1, GADD45A, GAL, GALNT15, GALNT5, GALNT9, GALP, GAP43, GAPT, GAS1, GAS2, GAST, GATA2, GATA6, GBGT1, GBP1, GBP2, GBP4, GBP5, GCNT4, GCOM1, GDPD3, GEM, GFOD1, GFRA1, GFRA2, GGT1, GGT5, GGT6, GGTA1, GGTLC2, GIMAP1, GIMAP4, GIMAP5, GIMAP6, GIMAP7, GIMAP8, GIPC2, GJA1, GJB2, GJB6, GK, GLDC, GLIPR1, GLIS3, GLT1D1, GLUL, GLYATL3, GLYCTK, GMFG, GMNC, GMPR, GNA15, GNAL, GNAO1, GNG11, GNG2, GNG4, GOLGA6L9, GOLGA8J, GPAT3, GPBAR1, GPM6B, GPNMB, GPR132, GPR137B, GPR137C, GPR141, GPR15LG, GPR176, GPR183, GPR34, GPR37, GPR65, GPR68, GPR82, GPR84, GPRC5A, GPRIN1, GPSM3, GPT, GPT2, GPX2, GPX3, GRAP2, GREB1L, GREM1, GREM2, GRHL2, GRIA2, GRIK1, GRIK3, GRIK5, GRIN3A, GSDMC, GSG1L, H2BC4, HABP2, HAMP, HAPLN1, HAS2, HAS3, HAVCR1, HAVCR2, HBA1, HBA2, HBB, HBEGF, HCAR2, HCAR3, HCK, HCLS1, HCST, HERC5, HERC6, HERPUD1, HES5, HEY1, HEY2, HGD, HIF3A, HIVEP3, HK3, HLA-B, HLA-C, HLA-DMB, HLA-DOA, HLA-DOB, HLA-DPA1, HLA-DPB1, HLA-DQA1, HLA-DQA2, HLA-DQB1, HLA-DQB2, HLA-DRA, HLA-DRB1, HLA-DRB5, HLA-F, HLX, HMCN2, HMGA2, HMOX1, HOMER2, HOXB3, HOXB4, HP, HPCAL4, HPGD, HPSE2, HR, HRC, HRH2, HS3ST1, HS3ST2, HS3ST3A1, HS6ST3, HSD11B1, HSD11B2, HSD17B2, HSPA4L, HSPA6, HTR1B, HTR2B, HTRA3, HTRA4, HYPK, ICAM1, ICAM5, ICOS, IDH1, IDO1, IDO2, IER3, IER5, IFI27, IFI30, IFI35, IFI44, IFI44L, IFI6, IFIT1, IFIT2, IFIT3, IFITM1, IFITM3, IGF1, IGF2, IGFBP3, IGFBP6, IGSF11, IGSF6, IGSF9, IKZF1, IKZF2, IL10, IL10RA, IL12RB1, IL18, IL18BP, IL18RAP, IL19, IL1A, IL1B, IL1R2, IL1RAP, IL1RN, IL20RA, IL21R, IL27RA, IL2RA, IL2RG, IL32, IL33R, IL36A, IL36RN, IL3RA, IL4I1, IL4R, IL6, IL6R, IL7R, IMPA2, INA, INAVA, INHBA, INHBB, INMT, INPP5D, INPP5J, INSYN1, IQANK1, IQCN, IRAG2, IRAK2, IRAK3, IRF1, IRF4, IRF5, IRF7, IRF8, IRX3, IRX5, ISG15, ISG20, ITGA2, ITGA3, ITGA5, ITGAL, ITGAM, ITGAX, ITGB2, ITGB3, ITGB6, ITGB8, IYD, JAK3, JAKMIP2, JAML, JPH2, JUNB, KAZALD1, KBTBD3, KBTBD8, KCNA3, KCNA4, KCNA5, KCNAB2, KCNC2, KCNC3, KCND2, KCND3, KCNG1, KCNG3, KCNH4, KCNH5, KCNIP1, KCNJ10, KCNJ11, KCNJ15, KCNK13, KCNK2, KCNK3, KCNMB1, KCNMB2, KCNMB4, KCNN3, KCNN4, KCNQ2, KHDRBS3, KIAA0040, KIAA1210, KIAA1549L, KIAA2012, KIF12, KIF20A, KIF21B, KIFC3, KLF2, KLHDC7B, KLHDC8A, KLHL31, KLHL6, KLK10, KLK13, KLK4, KREMEN2, KRT13, KRT16, KRT17, KRT31, KRT34, KRT6A, KRT78, KRT8, KRT85, KSR2, KYAT1, KYNU, L3MBTL4, LAIR1, LAMA3, LAMA4, LAMB3, LAMC1, LAMC2, LAMP3, LAP3, LAPTM5, LARGE2, LAT2, LBP, LCN12, LCN2, LCNL1, LCP1, LCP2, LEFTY2, LEP, LGALS2, LGALS9, LGALS9B, LGI2, LGR4, LGR5, LHFPL7, LIF, LILRA1, LILRA2, LILRA5, LILRA6, LILRB1, LILRB2, LILRB3, LILRB4, LILRB5, LIN7B, LINGO4, LIPA, LIPH, LITAF, LMNB1, LMNTD2, LMOD1, LMTK1, LNX1, LNX2, LOC400499, LPAR2, LPAR3, LPXN, LRG1, LRP1B, LRP2, LRP4, LRRC1, LRRC17, LRRC25, LRRC26, LRRC32, LRRC52, LRRK2, LRRTM1, LSP1, LST1, LTA, LTB, LTBP1, LTBP2, LTF, LUM, LURAP1L, LXN, LY6E, LY86, LY9, LY96, LYL1, LYN, LYPD1, LYPD2, LYPD3, LYPD5, LYPLA1, LYRM9, LYSMD2, LYVE1, LYZ, MAB21L3, MAB21L4, MAFB, MAGEA11, MAL, MALL, MAP1A, MAP2, MAP2K6, MAP7, MAPK15, MAPK8IP1, MARCHF1, MARCO, MARK1, MCEMP1, MCM10, MCOLN3, MEF2A, MEFV, MEGF10, MEGF11, MEI1, MELTF, MFAP4, MFNG, MFSD6, MFSD6L, MICAL2, MILR1, MKRN2OS, MLC1, MLKL, MLPH, MMP1, MMP10, MMP11, MMP17, MMP25, MMP26, MMP27, MMP3, MMP7, MMP8, MMP9, MMRN1, MNDA, MNMIP1, MOGAT1, MORC4, MOV10L1, MPEG1, MPP1, MPPED2, MPZL2, MRAP2, MRPL3, MRPS2, MS4A1, MS4A14, MS4A4A, MS4A6A, MS4A7, MSC, MSN, MSR1, MSRB3, MSX1, MTARC1, MTARC2, MTHFD1L, MTHFS, MTLN, MTMR7, MUC15, MUC16, MUC21, MUC5B, MUC7, MX1, MX2, MXD1, MYBL2, MYBPC3, MYCBPAP, MYEOV, MYH11, MYH7B, MYL9, MYO1F, MYO1G, MYO3B, MYOM1, NAALADL2, NABP1, NALF2, NAMPT, NAV3, NBEA, NCAM2, NCEH1, NCF1, NCF2, NCF4, NCKAP1L, NCOA7, NCR3LG1, NDRG2, NDUFC2, NEBL, NEDD9, NEFH, NEK10, NELL2, NEXMIF, NEXN, NFAM1, NFE2, NFE2L3, NFIA, NFIB, NFKB2, NFKBIE, NFKBIZ, NGFR, NHSL1, NIBAN1, NID2, NINJ1, NIPAL1, NKAIN1, NKAIN4, NKD2, NKPD1, NLK, NLRC4, NLRP12, NLRP3, NLRP5, NMNAT2, NNAT, NNMT, NOG, NOS1, NPAS3, NPFFR1, NPIPB15, NPL, NPR1, NPR3, NQO1, NR3C2, NR4A2, NR4A3, NRG1, NRG2, NRIP3, NRK, NRP2, NRROS, NRXN3, NT5DC3, NTM, NTN4, NTN5, NTRK1, NTRK3, NTSR1, NUDT16, NUP153, NUPR1, OAS1, OAS2, OAS3, OASL, OBSCN, OCA2, OCIAD2, OLIG1, OLR1, OPRK1, OPRPN, OR7A5, ORAI2, ORC1, ORM1, ORM2, OSCAR, OSM, OSMR, OVOL1, OXCT1, P2RX1, P2RX7, P2RY13, P2RY6, P2RY8, P3H2, P4HA3, PABPC1L, PABPC4L, PADI1, PADI2, PAEP, PAG1, PAGE4, PAK5, PALM3, PAM, PAMR1, PAPSS2, PARVG, PATJ, PAX2, PAX9, PCBP3, PCCA, PCDH10, PCDH17, PCDH7, PCLAF, PCLO, PCP2, PCSK1, PCSK6, PDCD1LG2, PDE1B, PDE2A, PDE3B, PDE4B, PDE4C, PDE6A, PDE7B, PDE9A, PDK4, PDLIM2, PDPN, PDZK1IP1, PEBP4, PGBD5, PHACTR3, PHF21B, PHF24, PHF8, PHLDB2, PHOSPHO1, PI15, PI16, PI3, PIEZO1, PIGR, PIK3AP1, PIK3C2G, PIK3CD, PIK3CG, PIK3R5, PILRA, PIM1, PIP5K1B, PIR, PITPNM3, PIWIL2, PJVK, PKD1L2, PKHD1L1, PKP1, PKP2, PLA2G4A, PLA2G4D, PLA2G4E, PLA2G4F, PLA2G6, PLAAT4, PLAT, PLAU, PLAUR, PLB1, PLBD1, PLCB1, PLCB2, PLCH1, PLCL1, PLCXD3, PLD1, PLD4, PLD5, PLD6, PLEK, PLEKHB1, PLEKHG4B, PLEKHO1, PLEKHO2, PLEKHS1, PLIN4, PLK3, PLK5, PLLP, PLPPR5, PLSCR1, PLXDC2, PLXNC1, PMAIP1, PNMT, POC1B, PODNL1, POU2AF1, POU2AF3, POU2F2, POU2F3, POU5F1, POU5F1B, PPARGC1A, PPBP, PPFIA2, PPIF, PPM1H, PPM1N, PPP1R14C, PPP1R18, PPP1R1A, PPP1R1B, PPP1R36, PPP4R2, PRAM1, PRDM1, PRELID3B, PREX1, PREX2, PRIMA1, PRKAG2, PRKCB, PRKX, PRL, PROK2, PROM1, PROM2, PROS1, PRR15, PRR15L, PRR5L, PRRT2, PRSS12, PRSS22, PRSS27, PRSS51, PSAP, PSCA, PSPH, PSTPIP1, PSTPIP2, PTAFR, PTGDS, PTGER4, PTGES, PTGIR, PTGS1, PTGS2, PTH2R, PTHLH, PTN, PTPN22, PTPN3, PTPN5, PTPN7, PTPRC, PTPRE, PTPRN, PTPRO, PTX3, PURG, PXMP4, PYCARD, PYY, PZP, QPRT, QRFPR, RAB11FIP4, RAB15, RAB26, RAB27B, RAB29, RAB31, RAB32, RAB38, RAB39A, RAB3B, RAC2, RAD54B, RAI14, RAMP2, RAMP3, RANBP17, RAPGEFL1, RARRES1, RASGRF1, RASGRP2, RASGRP4, RASL11A, RASSF10, RBBP8NL, RBFOX1, RBM24, RBP4, RCOR2, RDH10, RECQL5, RELB, RELT, REN, RENBP, RERGL, RETN, RGL4, RGS1, RGS10, RGS16, RGS18, RGS19, RGS2, RGS20, RGS4, RGS7, RGS7BP, RGS9BP, RHBDF2, RHCG, RHOH, RIMS2, RIN3, RIPOR3, RNASE1, RNASE2, RNASE6, RNASE7, RNASET2, RND1, RND2, RND3, RNF112, RNF125, RNF183, RNF19B, RNF208, RNF39, ROBO2, ROR1, ROS1, RPS6KL1, RRM2, RSAD2, RSPO1, RSPO3, RSRP1, RTN1, RTP4, RUBCNL, RUFY4, RUNX1, RUNX3, S100A12, S100A2, S100A3, S100A4, S100A7, S100A8, S100A9, S100B, S100P, S1PR4, SAA1, SAA2, SACK1A, SAMD13, SAMD9, SAMD9L, SAMSN1, SAPCD2, SASH3, SBK1, SBSN, SCARB1, SCART1, SCD5, SCEL, SCGB2A2, SCIMP, SCNN1A, SCNN1G, SDC2, SDS, SEC14L1, SEC14L2, SEC14L4, SEC14L5, SEC14L6, SECISBP2L, SECTM1, SELE, SELL, SELP, SELPLG, SEMA3A, SEMA3G, SEMA6B, SEMA7A, SEPTIN4, SERHL2, SERPINA1, SERPINA3, SERPINA4, SERPINA5, SERPINB2, SERPINB3, SERPINB4, SERPINB7, SERPINB9, SERPINE1, SERPING1, SERTM2, SEZ6L, SFRP4, SFTA2, SFTPA2, SGCD, SH2B3, SH2D1B, SH2D2A, SH2D4A, SH3BGRL2, SH3RF2, SH3YL1, SHC4, SHCBP1, SHH, SHISA3, SHISA6, SHISA8, SHISAL1, SHMT1, SIAH3, SIGLEC1, SIGLEC10, SIGLEC12, SIGLEC14, SIGLEC15, SIGLEC16, SIGLEC7, SIGLEC9, SIRPA, SIRPB1, SIRPB2, SIX1, SLA, SLAIN1, SLAMF1, SLAMF6, SLAMF7, SLAMF8, SLAMF9, SLC11A1, SLC12A3, SLC14A1, SLC15A1, SLC15A2, SLC15A3, SLC15A4, SLC16A10, SLC16A6, SLC16A7, SLC17A8, SLC1A1, SLC1A3, SLC1A5, SLC22A4, SLC23A1, SLC24A4, SLC25A10, SLC25A18, SLC25A19, SLC25A27, SLC25A29, SLC25A38, SLC25A48, SLC26A1, SLC26A3, SLC26A4, SLC26A7, SLC28A3, SLC29A2, SLC2A3, SLC2A5, SLC2A6, SLC35F3, SLC36A1, SLC37A2, SLC38A11, SLC39A14, SLC39A2, SLC3A1, SLC43A1, SLC43A3, SLC44A3, SLC44A4, SLC44A5, SLC46A3, SLC4A7, SLC5A1, SLC5A4, SLC5A9, SLC6A20, SLC7A1, SLC7A11, SLC7A4, SLC7A5, SLC7A7, SLC9A2, SLC9A4, SLC9A7, SLCO2B1, SLCO4A1, SLCO5A1, SLFN11, SLITRK5, SLITRK6, SLPI, SMAD9, SMIM22, SMIM24, SMIM31, SMIM5, SMPDL3A, SNAI3, SNCA, SNX10, SNX20, SNX29, SNX30, SOAT2, SOCS3, SORBS1, SORBS2, SORD, SORL1, SOWAHD, SOX11, SOX15, SOX17, SOX5, SOX6, SOX7, SOX9, SP140, SPAG11A, SPAG11B, SPATA31C2, SPATC1, SPC25, SPI1, SPINK1, SPINK7, SPN, SPNS2, SPOCD1, SPOCK2, SPP1, SPRR1A, SPRR1B, SPRR2A, SPRR2D, SPRR2E, SPRR3, SPRY3, SPX, SQLE, SRGAP3, SRGN, SRMS, SRPK3, SRPX2, SRRM4, ST3GAL5, ST3GAL6, ST6GAL1, ST6GALNAC1, ST6GALNAC5, ST8SIA4, STAB1, STAC2, STAT1, STBD1, STC1, STEAP3, STEAP4, STK10, STK39, STMN2, STOX1, STX11, STX18, STX19, STXBP6, SUCNR1, SULF1, SULT1B1, SULT1C2, SULT1E1, SUSD2, SUSD3, SUSD4, SUSD5, SV2B, SV2C, SYBU, SYCE1, SYCP2, SYN2, SYNE2, SYNE4, SYNJ2BP, SYNPO, SYT10, SYT13, SYT2, SYT9, SYTL1, TACC2, TACR1, TAGAP, TAP2, TAS2R1, TASL, TBC1D2, TBX15, TBXAS1, TCEA3, TCF19, TCF23, TCN1, TDRD12, TEAD4, TEC, TEKT4, TEKTIP1, TENT5A, TESC, TESMIN, TEX101, TF, TFCP2L1, TFEC, TFF3, TFPI2, TG, TGFA, TGFBI, TGM2, TGM3, TGM5, THBD, THBS1, THBS2, THEM4, THEMIS2, THRB, THSD7B, TICAM2, TIFAB, TIMP1, TIMP3, TINAGL1, TIPE2, TLCD4, TLE1, TLE2, TLE3, TLL2, TLR10, TLR2, TLR7, TLR8, TM4SF1, TM4SF4, TM6SF1, TM6SF2, TM7SF2, TM7SF3, TMC5, TMED3, TMED6, TMEM100, TMEM101, TMEM121B, TMEM132C, TMEM139, TMEM140, TMEM141, TMEM144, TMEM150B, TMEM154, TMEM156, TMEM163, TMEM176A, TMEM176B, TMEM178A, TMEM178B, TMEM184A, TMEM196, TMEM213, TMEM215, TMEM229B, TMEM236, TMEM252, TMEM273, TMEM37, TMEM38B, TMEM40, TMEM45A, TMEM51, TMEM52B, TMEM61, TMEM63C, TMEM71, TMEM92, TMIGD3, TMPPE, TMPRSS11B, TMPRSS11D, TMPRSS11E, TMPRSS13, TMPRSS2, TNF, TNFAIP2, TNFAIP3, TNFAIP6, TNFAIP8, TNFRSF10C, TNFRSF11B, TNFRSF13C, TNFRSF1B, TNFRSF8, TNFRSF9, TNFSF10, TNFSF13B, TNFSF14, TNFSF15, TNFSF4, TNFSF8, TNFSF9, TNIK, TNIP3, TNNC1, TNNI2, TNNT3, TNS1, TNS4, TOX3, TP73, TPBGL, TPD52, TPD52L1, TPPP, TPPP3, TPRG1, TPSAB1, TPSB2, TRABD2B, TRAF3IP3, TRAK1, TREM1, TREM2, TREML2, TRIB3, TRIM14, TRIM2, TRNP1, TRPC4, TRPM2, TRPM4, TRPM6, TRPV2, TRPV6, TSC22D3, TSPAN13, TSPAN15, TSPAN2, TSPAN33, TSPAN8, TSPYL2, TSTD1, TTC21A, TTC21B, TTC39A, TTN, TTYH3, TUBA4A, TUBB6, TUNAR, TXNDC16, TYMP, TYROBP, UBASH3B, UCHL1, UCK2, UGT2B17, UGT2B7, UNC5B, UNC5CL, UNC80, UPB1, UPK1B, UPP1, USP53, VAT1L, VAV1, VAV3, VCAM1, VDR, VENTX, VEPH1, VGLL1, VGLL3, VIPR1, VLDLR, VMO1, VNN1, VNN2, VSIG10L, VSIG4, VSIR, VSTM2L, VSTM5, VTCN1, VTN, VWC2, VWDE, WAS, WDFY4, WFDC2, WHRN, WNK4, WNT16, WNT5B, WNT6, XCR1, XDH, XK, YPEL4, ZBP1, ZBTB20, ZBTB8A, ZBTB8B, ZC3H12D, ZCCHC12, ZDHHC11, ZDHHC11B, ZMYND15, ZNF267, ZNF365, ZNF385A, ZNF469, ZNF589, ZNF611, ZNF652, ZNF662, ZNF737, ZNF750, ZNF804A, ZNF814, ZNF831, ZPLD1, ZSCAN1
Column: Table_2.xls-Sheet1-Unnamed_2

Paper: PMC10863671 (part 1 of 2)
